Gene lists read by software from the paper's tables and supplementary files (Rummagene). Names were converted to human gene symbols, whatever the organism studied; row order is not kept.

Genes (14): NF1 ATM JAK2 ASXL1 RUNX1 TP53 MPL CBL TET2 STAG2 FLT3 BCOR DNMT3A EZH2
Column: leu2016364a.nxml--MDS

Genes (19): BRINP3 CEBPA U2AF1 FLT3 SMC3 NPM1 EZH2 RAD21 TP53 SMC1A KIT KRAS WT1 PHF6 TET2 PTPN11 STAG2 RUNX1 DNMT3A
Column: leu2016364a.nxml--Unnamed_4

Paper: PMC5339433
